Gene lists read by software from the paper's tables and supplementary files (Rummagene). Names were converted to human gene symbols, whatever the organism studied; row order is not kept.

Genes (33): PJVK, IL1B, CASP8, AIM2, NLRP7, CASP3, ELANE, NLRC4, NLRP2, GSDMB, CASP1, NLRP1, NOD2, CASP5, GSDME, PLCG1, GSDMD, NLRP6, CASP4, SCAF11, CASP9, TNF, GSDMA, TIRAP, IL6, PRKACA, GPX4, CASP6, NOD1, IL18, GSDMC, NLRP3, PYCARD
Column: Table2.XLSX-Table_S2-Table_S2_List_of_33_pyroptosis-related_genes_PR_genes
Caption: Click here for additional data file

Paper: PMC9091201
